Paper: PMC13761896
Gene lists read by software from the paper's tables and supplementary files (Rummagene). Names were converted to human gene symbols, whatever the organism studied; row order is not kept.

Column: v1.xml-Table_3-Gene
Genes (22): ARID1A, ARID2, BRAF, EGFR, KDR, KMT2A, KMT2B, KMT2C, KMT2D, LAMA2, MET, NCOR1, NOTCH2, NTRK2, PDPR, RADIL, SETD2, SF3B1, SLX4, SMARCA1, STK11, XIRP2
